Paper: PMC10327220 (part 1 of 11)
Gene lists read by software from the paper's tables and supplementary files (Rummagene). Names were converted to human gene symbols, whatever the organism studied; row order is not kept.

Column: media-2.xlsx-Table_S1-Basal
Caption: in each subtype. Complete lists of genes and their frequencies are provided in the **Supplementary Table S1**
Genes (1911): KCNG1, FZD9, PSMB6, GALR2, USF1, UGT1A8, PKLR, NKX2-2, SSX2, RGS20, CGA, CDK7, IVL, FANCC, ELAVL4, RRM2, RAD23B, KISS1, YES1, GRIN2A, C1orf94, NT5M, POLR3A, EIF2S1, CLDN14, CR2, CEP250, MAGED1, SIX3, MC2R, SMS, GPRC6A, BEND6, PENK, PNPLA3, MRPL4, PAH, PMCH, TACC3, MAPRE1, WDHD1, FES, CDK1, OR1D2, SST, PACSIN1, COL11A1, CXCL10, AK2, PDE6A, PLA2G2F, CCR2, FPR3, ATM, GNAT1, POSTN, PAGE4, NR4A3, RPRM, RASSF1, PRB3, HMGB1, LRP6, LAS1L, CALML5, VCAM1, USP13, STAU1, GATA5, ID1, LTBP1, NUDT18, MAPKAPK5, FBXL18, TRIM69, INCENP, PDK2, PBK, CDK3, PLCB1, S100A8, HMGA1, E2F7, ACAP3, PRKCB, NSL1, GNG13, SDCBP2, ATOH1, DMRTA2, CAPN1, FCGR3A, PSMD5, COL20A1, RELA, CHRNA5, NT5C3A, CCL13, SOX30, EP300, IL27RA, PDCD1, AKAP9, HNF1B, SOCS3, ZNF428, DCN, EFNB3, CXCR4, PSMD13, XCR1, NCAPG, PYGB, CALCB, TOMM40L, GATA3, RBM17, YWHAZ, NIF3L1, PSMD2, FSHR, KIF11, P2RY6, KRT6A, PSPH, CBX3, NCAPH, ZYX, IL12B, FANCB, UBE2E1, KRTAP19-5, CTNNA1, HDAC1, KRTAP3-2, LIN9, NANOG, GZMA, MAPK8, FPR2, MYD88, DAZL, IMMT, GHRL, NPM1, HTR1A, DIAPH3, GTF2F1, ROS1, OR51I2, NTRK3, MAP3K11, CCL4, SBK1, TEAD4, SLC4A1AP, TRIM48, NPPA, CENPH, PNP, SELL, BMP7, FASTKD4, CCL25, FGF5, F11, CDK5RAP2, EFNA5, TRIM28, HSF1, NDE1, WNT3A, ITK, MDK, CDKL5, MAP2K3, FGFR2, TERF2IP, PTAFR, OPRK1, POGK, S1PR1, RPS6KA2, GNG3, TOP1, TNFRSF13C, DDC, PSMB2, PIK3R2, CASP3, GADD45A, TUBB, TCP1, ITGA2B, F2R, IL5RA, SUPT5H, CCKBR, EWSR1, CDC25B, P4HB, DMRTB1, PTH, SRF, ASCC3, BCAN, RFC4, ME1, NUP107, HTR2C, RCC1, BGN, FOXP4, HDLBP, CXCL3, CYP11B1, XRCC4, FGF4, TOM1L1, TBXA2R, MESP2, ICAM3, RPL11, SUMO4, NPHS1, TRAF2, BARX1, SSX3, HELLS, LRP8, ACTG1, NR1H4, RXFP3, ZNF385A, SYN1, DVL3, SCT, PRG2, SYT5, PTPN1, CD28, DLX5, MRPL12, RPA4, VCP, TEAD3, PTK2, ORC5, S100A2, GPSM3, CXCL13, RRP1B, IL21R, SECTM1, MOAP1, KRT33A, RTN4R, GPR65, PLAU, KHDRBS2, RET, CATSPER1, HMMR, EEF2K, EFNA3, PMF1, RGS4, RAE1, PRKAA1, UBQLN4, NINL, CDCA2, DPPA2, AKT1, RPS20, PRR11, PRSS2, CTNNB1, APOC3, PXN, PRKCI, PTN, NFIC, CDC34, POP7, NEDD9, HSD17B6, UGT1A1, POLR2D, MTNR1A, CDC45, AHSG, NPY4R, UHMK1, APP, TAGLN2, PIK3R3, ST3GAL3, LUM, NEUROD4, UBE2T, HIPK4, ACVR1, SEMA5B, FGB, RFX4, STK40, CDCA3, NKX2-1, ASGR1, CAMK1D, PRKCQ, YWHAE, ORC6, ZNF425, VRK3, ANAPC11, DYRK4, COL4A3, GNAT2, ARNT, NEFM, NUDC, NFYB, ITGA11, YTHDF2, HES1, FGF7, RFC3, CPN1, FANCD2, RAB6A, TEX15, TGFBI, CSNK1D, KCNG2, MCM2, MYBL2, CIRBP, GRK5, NFKB1, TBX20, MAFK, CSH1, CDC16, RAB3IP, INA, LILRB1, DLGAP1, UBE2V2, EIF4EBP1, RAC1, CIAO1, VTN, OSM, KRT85, LAMTOR5, AKT3, ENTPD8, CDCA8, DAXX, NPR2, MMP7, COL3A1, CALM3, LATS1, SMC3, BDNF, CASP14, LEF1, CRIP2, ECE2, NUP43, STK4, RAC2, FSD1, LHX3, SPEG, SOX10, SDS, CYP3A4, ZNF622, JUN, PLD2, LINGO1, CMPK2, DSP, PLA2G1B, POU3F3, TNC, NEK3, PLAC8, ERCC2, PPP2R5D, MAGEA6, PAK4, CBX5, HAPLN1, YEATS4, TP73, CXXC1, CCL19, GRIN2D, DUSP21, IDH3B, POU4F1, HNRNPL, TRRAP, DRD4, MED28, LYN, CD8B, IDO1, PRKACA, SYCE2, HLA-DRA, DEFB4A, EYA1, HNF1A, RFC5, CDC25C, SYK, HOXC11, REG3A, PHIP, IDH2, ANAPC1, DRD5, COL4A4, DDX18, POU3F4, OR10AD1, PRKAR2A, RPS6KA1, BMPR1B, CNDP1, KCNQ5, EEF1G, ACLY, MAGEB3, CD74, CENPN, NCAM1, DDX56, HSP90AA1, MUC4, MIS12, CDH2, HDGF, F2RL2, S100A9, YY1, TRIM46, MATN1, DYNC1I1, SET, ALOX12B, PSMB4, E2F2, LCN1, CENPE, KLHL23, CHD1L, GNAQ, CEP135, CAMP, MAX, PTEN, POMC, OTX2, COL9A2, ISG20, OSGIN2, MAP2K6, RGS10, ANXA5, TLX1, COL10A1, HERC5, GPC2, HTR1E, STAT5A, EGF, GNG4, RAD51, P2RY2, LGALS13, JUND, MAPKAPK2, KPNB1, IFI6, DLX2, IFNB1, MAG, KPTN, NCS1, SOX3, SERBP1, DHX9, RPS10, TUBA1A, EHMT1, ADORA1, MAS1, KIF18A, GP1BA, TJP1, QRFP, DRD3, GHSR, GNG12, UGT1A10, TRIM37, POLA2, IFNG, FST, SNRPE, FSHB, SOS1, NR5A1, CD83, UGT2B7, CCL5, CUL1, BMP2, SPC24, CCR8, RXFP4, CLIP1, PI3, TRIM67, SERTAD1, NOL7, NKX3-2, PPP5C, SMAD4, ETF1, COL23A1, ANXA2, SIX2, RHOXF2, TPX2, HTR2A, KIF1A, HNRNPUL1, VAV1, ALAS1, UBE2S, CCL1, HMGN1, TYRO3, TUBGCP3, CDC5L, ID2, CALCA, ZBTB32, PTPN7, PRKACG, LIG1, CCL11, RUVBL2, NDUFB9, FOXO3, HOXB9, POLR2J, PGLYRP4, NKX2-3, IFIT1, COL18A1, FCGR3B, MAST1, MYLK2, CLEC4C, NR0B1, HTR1B, RGS14, ZAP70, HUWE1, SKA2, CYB5R2, MRPL28, UNG, MTHFS, KHDRBS1, PRMT2, NPY, NSUN2, TRIM5, UHRF1, PTCH2, CETN2, IRS4, CA9, DDIT3, FANCL, CCL3, UGT2B10, AP4B1, UBASH3B, SPHK1, GNB2, APOA1, ITGB7, HNF4A, CHEK2, PFKM, ZNF426, MCHR2, PSMD11, OR2V2, CDC6, AIM2, KNG1, KAT2A, STUB1, KIF14, PNPT1, PCNA, CKS2, IGSF21, OPRM1, PSMB5, ARAF, BRD2, DONSON, SPO11, ZBTB7A, UBE2U, BCKDK, KCNK9, P2RY13, KRT15, BRCC3, CDK4, HOXA11, COMT, SNTA1, SNRPA, GDF9, ADRA1D, NBN, HAUS6, RBPMS, MTHFD1L, HSPA8, GABBR2, LSM14B, TAF1, GABRG3, HSF2BP, PRSS1, EPHB3, HSPA4, RPN2, RBPJL, RPP25, SDC2, HLCS, CSF2, NR2E1, MX1, ADCY8, DSN1, GSTA3, CSNK1E, UBE2L6, PDE4DIP, PSMB9, MAGEA11, HOXB13, OR2B2, SMARCB1, CD27, CBX2, RELB, CYP3A7, GNB4, CRH, EIF2AK2, MTNR1B, HLA-DQB2, ZNF263, SNRPB, RAF1, HTR6, PPP4C, YWHAG, SF3B4, GINS2, BRCA1, GSTA2, NCF1, CDCA4, HCK, OAS2, HOXC6, TESK2, F13A1, CHAF1B, RPS6KA3, CASP2, XCL2, OR7D4, GABRG2, FOXA1, RBL1, MKI67, CHN1, KLHL22, LTA, PLEK2, SOX2, TCF12, CP, CCDC85B, SOX8, PLAUR, REL, LDB1, OXT, TAC3, ACHE, ONECUT2, DYRK1B, KDM3B, GRAP, BARD1, LAT, ELN, SPHK2, PSMD8, EZH2, RBM4, COL1A1, INS-IGF2, SUZ12, MLF2, FCGR1A, TK1, E2F1, MAGEB1, DNAJA1, ATAD2, SMC1B, CAMK2D, APLP1, PAK6, RECQL, PDYN, CREBBP, IL9, MAPK8IP2, CCK, NT5C1B, IGF2BP3, OR8A1, CDT1, WAS, CALU, E2F4, KIF15, DKK1, CLK1, PHKG1, CD8A, OR6A2, IFNA2, STAT3, FOXA2, IL21, PSMA8, RGS7, PRM1, CCND1, COL12A1, CCNA1, ANLN, RPS6KA4, PPP1CC, SEL1L3, OPRD1, PKNOX1, SPOP, JUNB, CXCL5, DNA2, RPA3, INSM1, ADCY2, NPBWR2, CXCL11, NOD2, CYP3A43, TIMM8A, MFAP2, COL27A1, TG, FOXG1, CXCR3, WDR18, LAPTM4A, FOXH1, MCM3, HSFX1, GABRA5, MYLIP, CDCA5, SOSTDC1, CEP76, PLCG1, MYBL1, SERPINB3, CDH1, EVX1, TNR, AMD1, MMP13, FGF3, CEP55, PCNT, MELK, IL2RB, TYMP, CEP152, ORC1, PIK3CA, TBX21, E2F6, PDHA2, MLNR, PGP, MS4A1, SKA1, FURIN, PIM3, BTK, FAS, PAX7, ACTL6B, TP53BP1, TUBA4A, ADAMTS10, GCG, BUB1, RGS18, GNRH2, RHO, IFNL1, NEFL, PSMA5, SMAD1, PNOC, MAP3K13, AP2M1, EXT2, TGFBR1, ARIH2, SND1, FXR2, LOXL4, LYZ, FUT4, KLF1, CDCA7, UBE2C, GMPR, CIITA, PDGFRL, WNT1, EPHA7, ACAN, ZBTB33, GMNN, SH3GLB2, PLOD3, CD44, SLC6A5, MYLK, CES2, CXCR6, TUBB3, TBL3, NT5E, ADRM1, AGT, C3AR1, TNFRSF18, SF1, PAX1, RPS6KA5, RPA2, ISG15, IFI44L, SMARCA4, SLPI, TP53RK, ASH2L, UGT1A5, CENPQ, CD86, GRK1, KRT5, REN, GAD2, QPRT, TTF2, COMP, CNGB1, IRF9, RAC3, DEPDC1B, NGF, MCM6, UBE3A, EN1, HNRNPC, PDPK1, UBE2I, KPNA2, IGF2, NMUR2, ADCK1, DRAP1, NOTCH1, CXCL16, GZMB, CRKL, SCYL3, ULK3, KIF23, FAF1, HSFY1, SRPK1, NFYA, FGA, SI, RPS6KB1, OR2T10, NCAPG2, NME4, CTNND1, FOXJ1, CTSE, WTAP, ZMAT2, PRP4K, GSTA1, MND1, CDK2, MLN, UBA52, CCND3, GPC5, PLK4, POU2F2, KCNJ6, DYNLL1, MAGEB6, CCR7, RMI1, CYP2B6, PSMF1, SLC3A2, LNX1, NPB, CNTN2, CHEK1, HRH3, RCC2, MCM4, SMC4, CDH24, ZIC4, PRMT3, TYMS, PKN1, SPDL1, TOP3B, HTR1D, PRDM9, PSMA4, EFNA1, IRF5, OR5H2, RANGAP1, DMP1, GRK6, KHDRBS3, CCL7, PLG, MARK2, PIAS4, PRC1, PAX6, CLASP1, CRYBA2, FGF23, DNMT3A, KPNA1, GATA1, NPSR1, COL13A1, PTK6, OLIG1, AURKB, USF2, COL5A1, MAPK9, PRDM13, LIN7B, CASP1, SNX20, GNG8, ZNF576, RBL2, SERPINB13, CEBPB, RAD21, WT1, MAGEA1, E2F3, LCN2, ZNF655, RIGI, IGF1R, IGF2BP1, CLEC4M, RANBP9, APOA5, C18orf54, BRIP1, NKIRAS2, NOS2, UBE2A, FEV, SMN1, NPW, PSMD14, DYRK2, UGT2A1, MYCN, RUVBL1, BLM, FPR1, PMS1, MBD3L2, SLC26A9, TNF, BAZ2A, PSMD4, HNRNPAB, ZNF250, KLHL21, ZNF280B, AAK1, CA1, SMAD2, WEE1, SRXN1, FGF21, WNT6, CD5, SIRT6, ABL2, ARTN, FANCI, SELE, MOG, MMP9, F5, EDNRA, BMX, SYCP1, CXCR5, ZWINT, PQBP1, SERPINB2, TBX19, PPP2R1A, DDOST, CCL21, MYL12A, FGF19, EXOSC6, NOG, WDR76, SGK2, OAS1, MC3R, PPP1R2, CDC42, YWHAH, PRMT5, GSK3B, GNRH1, ITPKA, SEMG1, PLCB3, KIFAP3, UCHL5, NANOS1, GRM5, TLE1, TNFRSF1A, TPM3, SSX4, CDK5, VAX1, MSH4, HAND1, STK38, NDEL1, EIF4G1, REST, OTUD7B, STK10, ITGB8, PRL, DVL2, GNGT1, SNX7, SKP2, PCSK2, PRKCE, CXCL9, TBR1, ELF1, MAPK1, ZBTB9, HSPA5, IL12A, NDC80, NUAK1, PRKX, LMO4, WNT7A, GPR55, TOP2A, TERF2, CLIC1, MSH2, ING1, ASCC1, SEC61G, YWHAQ, CMTM2, EDEM2, DNMT3B, CTSD, KLHL13, MAGEA12, NUP155, PPIE, TLX3, ITGAV, FRK, PCOLCE, CD2, FGFR4, MBP, MMP3, PAX3, CSH2, GSR, IDE, NPFFR2, SHMT2, GATA4, HMGA2, MAGEA3, CDKN2A, FBXW5, ERCC6L, TFAP2A, DMC1, AFG3L2, E2F8, PSMD1, NOC2L, RNF2, DTX2, PTPRZ1, FBN3, ZCCHC10, BTRC, RNASEH2A, C3, VAMP3, TRIM15, CENPK, MUTYH, GATA2, ENO2, CASP5, RAMP1, NEK7, ILF3, GINS4, CDK2AP1, KRT20, VDR, HLA-A, VTA1, PRDM1, BEX2, IL3, VHL, ITM2B, SF3A3, CDK6, PNKD, SLC1A6, IL17A, SMAD3, PTP4A3, SOD1, POU5F1, GSTA5, SAC3D1, XPO5, SUV39H1, FUS, PTTG1IP, APOBEC1, TGFA, S100A1, BORA, SIN3A, MAPK3, CCNE2, CDK9, HES4, ENO1, OR1N1, EOMES, ESPL1, SAE1, EIF4H, TMEM123, NOL11, NPY5R, FN1, PIM2, TAS2R13, PTGER1, PLCG2, CHKA, CSPG5, TUBA3C, CD3D, POLD1, ZWILCH, NMU, COL8A2, ZBTB43, PAK1, PARP9, GLDC, ARMC6, MAPK7, CHRM1, ETV7, ELF3, MAGEA4, ARHGAP11A, SETDB1, HDAC2, GTF2H1, TACR3, CENPM, NUP210, COL1A2, TNFRSF13B, PAX5, GTF2B, MCM5, RAD54B, KAT5, PSMC1, HAUS1, MAPK10, PORCN, NMS, TRHR, RELT, PSMA7, PCDHA4, HOXC12, PHF19, NRBP2, CSNK1G2, SP1, CD38, PUSL1, BOLL, SPATC1, NUCLEOLIN, NDUFA7, DLG1, IL12RB2, NUP160, PTH2R, RBBP4, TP53, TRIM16, TICRR, LMNB1, PCSK1, TYK2, APCS, PGK2, NOTUM, CRP, NDUFB10, PLA2G4A, CHST7, MAGEA9, MBL2, FANCG, OTX1, MC4R, CCL20, FZD5, CDC20, DBF4, TGFB2, COL28A1, PHGDH, KISS1R, TH, ANAPC16, S100P, DTL, KRT31, JAK2, TNNI3K, NPFFR1, SIK1, NUP37, OLFM3, NUF2, RUNX2, CYP2C8, SERPINE1, DPPA4, CYBA, SKA3, F12, TRAF4, OCLN, OXER1, POLB, GRB2, KIR2DL4, AURKC, DAPP1, SNW1, PPP1CB, GSK3A, NCOA2, CHAT, LCP2, MAP3K3, MAF1, RIOK1, NEK2, UGT1A9, DPYSL5, IL18, CENPU, UBD, PACSIN3, SMC2, IFNA16, ORM1, SCYL2, MOS, FGFR3, HNRNPA2B1, ARF6, BCL2A1, GSTP1, CD40, MAD2L1, CLSPN, ROBO1, IL23R, CRCT1, RETN, TTK, ANAPC7, ARPC5, DCLK2, AVPR1B, ANKS1A, HSPE1, DNER, TCF4, ACTN1, SHH, FASTK, COL6A2, SLC16A3, PHACTR3, CHRM2, METTL6, PRKDC, PLB1, MEF2A, PTGS2, HTR5A, SP7, MRPL36, FABP6, CENPL, CAMKK1, KIF20A, APOH, OIP5, CSTA, OR52M1, CKMT1B, ARF1, SHCBP1, GNAI2, PDX1, CPAP, PTTG1, ECT2, EXOSC5, STAT1, HIPK2, NRAS, PLK2, EDN2, VIM, IKBKG, GNGT2, MVP, SRP9, PRMT6, MTHFD2, CAMKK2, IAPP, HCRT, CSNK2B, AMY1A, PRKAA2, KCNQ2, UBB, GOLGA5, PDCD6, MCRS1, GSTM3, RNF216, PAX2, PIK3CB, FCER2, FOXD3, SLA2, DCTN1, CXCL8, MAD2L2, PABPC1L2A, SLC16A1, CCR3, ALOX5, DSG1, CLOCK, CXADR, CTSB, FEN1, MC5R, RACGAP1, CTTN, ING4, ANKRD1, HAP1, FBXO43, CD80, GIT1, LGR5, CD79B, EIF4G2, PHLDA2, IL1A, PAFAH1B3, NAP1L1, OPRL1, PLSCR3, CALM2, PTP4A2, DTYMK, MLX, KCNK1, ALK, RAD51AP1, PSMA3, TF, WNT16, PIK3CD, GLP1R, UBC, DRD2, EXO1, NUP214, IL1B, AGTR2, KRT17, ERBB2, CALM1, ACTB, ZBP1, VCAN, OR1J2, KIF2C, DPYSL4, P2RY14, NMRAL1, CCR5, CKS1B, IFNA17, CEP72, CCL17, IL2, MCHR1, OR52D1, COL9A1, ADCK2, NRTN, EFNA2, PRAME, CARD11, NOTCH3, KCNJ4, NEK8, CSF2RB, IRF4, PRKCZ, OAS3, DEFB1, GNA15, WNK1, SETD5, UTS2, FGG, SDC1, FOSL1, CEP70, CDK5R2, CHRDL2, SOX1, PRKAR1A, CTSK, XRCC6, NUP85, CD40LG, PSMC2, AGRP, UPK3A, ODAM, DCK, CYP2D6, SIX6, PTDSS1, GPX6, OR10AG1, TLE3, FABP1, SIX5, GNAI3, PRKAG1, SPI1, VIL1, PPP1R13L, TFRC, KIFC1, KCNQ3, CITED2, ASF1B, TCF3, TRAT1, UBE3D, SH2D4A, FBLN2, TNFRSF9, CKAP5, SOCS1, RSAD2, GNRHR, PSMD3, PSAT1, FBN2, ZNF41, PRMT8, MEP1A, FGF9, KRT1, IL12RB1, MDFI, CKAP2L, ETV4, SSX2IP, UGT2A3, ACVR1B, CTBP2, MMP10, CD22, BMP4, FYN, FOXP3, S100A7, USP18, SYNCRIP, PRDX1, DDR1, MATK, NR2C2, OLIG3, IRAK1, SUMO2, SPARC, MSN, GRIN2C, AURKA, KCNJ9, PSMD10, SAP25, CCL22, PPARA, LBP, THBS1, OPA1, TNIK, MRPL40, MMP8, CD79A, SIAH2, EGFR, OR56A1, SALL4, ETS1, LTF, IL4I1, NCOR2, MRPL2, TTR, SMARCC1, NRBP1, PIK3CG, MYC, MAP2K7, HDAC9, MBD3L1, CCNB1, COL4A1, PDCD11, WIF1, RAB3A, DLGAP5, MTA1, ATF3, CCNE1, TXN, PTPN6, SIM2, UGT1A4, CCR1, PRKCG, ITGAL, LBR, ALPI, CLK4, EXOSC3, LHX2, PTPRC, DLG4, KCNV1, POLM, ISL1, LCK, NUDT3, TIMP1, RGS1, ORC3, NOL4, ARRB2, OR2B6, PAFAH1B1, NME1, AGMAT, DDAH2, FASLG, NRBF2, TNK2, KIF2B, USP17L2, CCR4, SERPINB4, BIRC5, IFIH1, HMGN3, IFIT3, POU3F2, BUB3, GRAP2, DDX4, CHST15, KRTAP4-12, PSMB10, ZNF280A, FCGR2A, SUMO1, OGDHL, TLR8, F2, BFSP1, ODC1, CTSS, GAST, SLC2A2, PLA2G2A, PSTPIP1, INS, CENPP, CNGA2, CCNB2, SEMG2, TIMELESS, OR52E2, TRIB3, AQP5, HTR3A, KREMEN2, SPIB, ZSCAN20, COL24A1, CSK, CTCF, MCF2, CLDN6, MCM10, CCNT2, NPY1R, SF3B1, UCN3, LTB4R, HCLS1, TAOK1, PSMD7, DDX60, PSMC5, STK36, HSP90AB1, LAMA1, BRSK1, SLC18A3, KDM5B, PSMB3, TRAF6, COL17A1, KCNA10, PDGFRA, CCKAR, C1QBP, COL5A2, GPR18, COL4A2, FGR, QRFPR, IFITM1, CTDP1, ATP2A2, IDH3G, PRKACB, SNAI1, CDC25A, PSMC3, SOX14, HSD3B1, GJA3, GNAS, NEDD1, UQCRB, UNC93A, ELAVL2, SRD5A1, BLK, SPP1, GALR3, HJURP, BRCA2, EDN1, MGST3, CDC7, NUSAP1, CBX1, STK16, EIF4A2, KCNH2, PDC, NTSR2, RSAD1, NTSR1, CEP164, PLA2G12B, SFN, CDK5R1, TRIP13, ATF6, PITX1, GABRB1, FCGR2B, DAPK1, NCAN, GPR19, SNRNP40, SLC6A3, IQGAP3, SPRR2D, GUK1, POU1F1, DCC, OLIG2, TEX11, PRM2, DES, IL2RA, CTCFL, NR2F6, FANCA, HTT, NKX2-5, ADH6, FAM76B, CSNK1G1, IRF7, U2AF2, CD72, CYP11B2, MMP2, LRPPRC, CTLA4, CCR6, CABLES1, DHRS13, SOX9, PRKAB1, GOT1, EPHA8, TBP, GABRA1, CKAP2, CASP10, NEK6, GYG1, RAN, OASL, KIF4A, GBX2, PRKCH, MAP2K2, GINS1, S100A11, EIF4E2, CEBPE, CATSPERG, ONECUT3, CDX2, CYP2C18, TLR2, DEPDC1, XRCC1, HOMER3, ACVR2B, ICAM1, TACR2, GALNT12, STIP1, HMG20B, ZNF408, NFKB2, CCNA2, MAP4K2, TGM2, COL2A1, PDCD5, RB1, SERPINC1, COL11A2, HAUS8, DPYSL3, DSCC1, P2RY4, S100B, TXK, PINK1, HIRIP3, SERPINH1, LIPG, PRKCA, CDK10, OR2W3, TYRP1, L1CAM, PTK2B, ASPSCR1, GAPDHS, ADCY7, GPRIN2, STK31

Column: media-2.xlsx-Table_S1-Her2
Caption: in each subtype. Complete lists of genes and their frequencies are provided in the **Supplementary Table S1**
Genes (1496): FGG, ARFGAP1, ISL1, PSMC5, SUV39H1, GNAT3, MAP3K3, ABCC3, MGST2, ZNF41, GNAI2, VCAN, CD48, TRIM27, WT1, OR2B2, TRIP13, IL6, STK36, S100A12, HPD, CTLA4, SPO11, CPB2, HMG20B, CCR2, GATA1, ASF1B, DPP3, SMARCE1, PSMC3, FEV, CENPU, CHAT, C1QA, TGM3, CCL20, CENPL, GNB1, CDK10, PSMD5, GINS1, TRIM37, TYMS, ZWILCH, AOC1, ZAP70, ZNF655, ACVR2B, MAGEA12, CNGA2, CARHSP1, IFNG, BIRC5, NRBP1, EDNRB, PSMB10, UNC93A, BDNF, ACE2, GSTA3, CTNNA2, NDUFB9, TSSK6, CEP72, CD8B, MYBL2, RPS6KA1, TYK2, ADHFE1, RLN3, NUP210, GGT1, CTBP2, PLCB1, GBX2, HAPLN1, SPI1, BCAR1, NKX3-2, CLSPN, PRR15L, CYP3A5, SSX2IP, IFNAR1, SLC1A6, CCR1, CLDN6, CDKN2A, SMARCA2, CTSG, IFT140, COL2A1, POP7, GHR, DEK, TH, PRKG1, AQP5, SDC1, RAC1, FLT3, FOXP3, GAB2, STAG3, CHRD, AKAP5, RPS27A, TLE1, ONECUT1, XCL1, ITGB6, SGK2, KRTAP3-2, INS, KCNA6, IL21R, DSE, OSM, SOX9, KRT20, MMP9, CSDC2, CMTM2, ADORA1, CYP19A1, CDC25B, UGT1A6, RAD23B, CDK6, TOP2A, C8B, CTNND2, LYZ, HNF1B, GRB7, TBX21, LTF, USF1, PCSK2, OR10AD1, UGT1A9, MCM2, TFAP2B, ADH6, TRIM46, PAX7, GRB2, GRAP2, POU2F1, PSMC2, CHST13, SLC2A2, IDH2, NEK2, VDR, RPH3A, CSNK1G2, TOPORS, MAPK8IP2, EIF4A2, DYRK1B, OTX2, SYNGR4, MAPK1, DDC, CD8A, DEFB4A, SH2D4A, SFN, SERPINA5, FYN, XRCC6, PPP1R13L, PRMT3, PTK2, CDC37, CCK, CYP3A7, BCKDK, IL12A, HDLBP, PPARA, CKAP2, CDT1, SYT5, FOXA1, FGFR3, GSR, FGA, CYP2C8, FANCD2, ADCY2, ROR2, PPP1CC, CSNK1D, G6PD, PTK6, NANOS1, SHH, AGT, GATA3, NCF1, PSMD14, CYP2D6, YWHAG, EGF, MAGEA11, FANCB, POU4F2, PKLR, COL1A1, TPM3, IAPP, ORC6, BTC, GRIK2, TK1, ACHE, DPPA2, FFAR1, MDC1, PMS2, CASP3, SMARCA5, ILK, ELK1, DVL3, MMP10, PDCD11, DYRK2, ZBTB33, FUT3, SSX3, IGF1R, SFRP2, CXCR2, GHSR, PSMA5, AGR2, TNK2, CKMT1B, UGT2B10, SULT1E1, TACR3, FANCA, PTHLH, PRR11, UBR5, NHERF1, STAT5A, COMMD3, SNAP25, RAD54B, EGFR, KCNG3, COL11A1, GNMT, SF3B4, GPR19, CCDC97, PRKAR1A, F2, P4HB, SMC1B, SUMO2, PRKCB, CCL3, OLIG1, SERPINC1, HERC5, CREB3L1, NDC80, MS4A1, BMPR1B, MAGEA3, NR5A1, CMPK2, MAGEB3, UGDH, GUSB, CCNB1, MYD88, MAGEB6, MSH5, ARHGEF11, MRPL10, S100A9, APLP1, CANX, COL10A1, PPP1R12C, HMGA1, MAPK14, SDCBP2, VAV3, NPFFR2, HYI, COL12A1, ADCK2, GZMA, PSMD12, CEBPB, POU3F2, YWHAQ, MND1, CYP2B6, BMP2K, DBF4, IL9, PRKAG1, XRCC1, OR56B1, COL1A2, SUZ12, E2F1, TLX1, EIF2S1, ST6GALNAC2, IFNA2, OR52D1, THPO, PRM2, CXCL11, DGKZ, CDH2, CCL19, E2F5, IFI27, PNMT, CLK1, CFTR, BRF1, POLB, MLN, ASCC1, ZNF165, BRIP1, KRTAP19-5, DRD4, C8A, SPARC, RSAD2, TNIK, UGT1A5, CDC7, MCM8, OR6A2, FCGR3A, PTPRN2, SOCS1, ITGA6, APP, IL9R, UNC119, SPDEF, PDHA2, HELLS, HTR3A, SS18L1, SRXN1, AGK, FASLG, SLC25A25, MCM3, PLCB3, TRAF4, CCL5, KCNH1, CHRM4, EEF2K, CHRNB4, SYCP2, RUVBL1, CCR10, SYK, SAT1, GATA4, NME1-NME2, KHDRBS1, MAGEB18, ADCY8, E2F8, SMAD2, ERBB3, GNG4, IFI6, IFNA6, PQBP1, SCYL2, PGK1, SPP1, AP2B1, CSNK1E, NEUROD4, GP9, RXFP4, MAPK10, KCNJ1, FGFR2, COL14A1, ACVR1, CENPK, FGF23, RANGAP1, COL6A1, FBXW5, COL16A1, DDR1, ITGB5, ITPR3, AHSG, CBX8, EIF4H, SYT4, CCDC116, PACSIN1, UBE2S, MUC4, CYP2C19, PRKACG, EOMES, EPO, OR1J4, COL18A1, IFNL1, ERCC6L, PAX6, ARHGEF25, AR, FN1, IGSF21, PIM2, POM121, ESPL1, IFNB1, BMP1, GNB2, CES2, GSTP1, MST1R, MEP1A, PINK1, TYRO3, RIGI, HTR1B, PSMA7, F11, NFKB2, MYCN, HMMR, GCH1, KISS1R, FPR2, RPA4, GFRA1, NAP1L1, TLX3, CYP4A11, EP300, PRMT1, CDC42, SPIB, DAPK2, LIPF, ADCY5, DDX53, CYP2C18, PCGF2, AURKC, CXCR6, ALG8, METTL6, MCRS1, KIF1A, DAZL, MAGEB1, GUK1, VIL1, TRIM15, PRKCZ, PNP, TRAT1, UGT1A1, TP53, EIF4E2, GRK5, UCHL5, PDPK1, NFYA, CXCR5, STK10, CD80, VAMP2, GPC2, OR7D4, BLNK, NID1, BCAN, DNAJB2, EPHA3, KCNH6, NMS, RFC5, TCF3, P2RY2, CENPE, LHX9, MUC1, CLDN1, SP8, EIF4EBP1, TPX2, TMSB4X, ATP1B2, MORF4L2, RPS10, PRMT5, SELL, RAF1, EIF4A3, GIT1, BUB3, RET, PIAS1, NTSR1, COL8A2, SMC1A, MTNR1B, ECT2, PXN, CDCA8, NDST4, AURKB, POLD1, PAPSS2, ICAM1, FASN, APCS, SRF, ELAVL4, APOA5, ONECUT2, CYP2E1, NEU4, RAC2, IGFBP3, EPHA7, CEP55, LPAR3, CDCA3, NDST1, KRTAP3-1, RIMS2, CARM1, CPLX2, PTAFR, MAPK9, CAMK2D, MAPK3, ETV7, UGT2B7, MAP4K2, IL2RB, JUP, L1CAM, ACAN, WNT3A, BRF2, TRIM69, FOXJ1, HSPE1, NEK6, DRAP1, NKIRAS2, GSTA2, HNF1A, KDM5B, CENPH, SRD5A1, CASP8, SPDL1, OR11G2, RXFP3, ARRB2, CAMK2N2, CAPN1, CTSK, OLIG2, KRT15, PTK2B, CDC25C, PRKACA, EIF4G1, PRDM9, SYT1, GSK3B, IL18, PNLIP, CTNNB1, ITGA2, CKAP2L, BLVRA, E2F2, PBK, CBX5, BRD2, PSMB6, ENPP3, DOK3, RUNX2, NPW, YES1, NEK8, MDK, LUM, CXCL17, DDX4, SHCBP1, KLHL5, STAT3, NCAPH, WNT2, AKAP9, ALDH1A3, CHEK1, PFKL, MAPKAPK5, COL4A1, OPRL1, MAPK8, GRM8, PSMB5, ELF1, YWHAE, RECQL, ANKS4B, FGB, PLEKHB1, CD3D, CXCL6, PNPT1, HOXC11, KIF15, GATA2, PLK4, MAPK7, CMPK1, PRKCG, TUBA3C, DSCC1, CXCL10, CCNB2, LIN7B, POU5F1, IL4I1, EFNB3, CAMK1D, PRKCA, PTPN1, CDCA5, SEMG2, PGC, EZH2, HGD, G6PC1, NANOG, KHDRBS2, CDK2, TBX10, ANAPC7, F13B, LRPPRC, LIPG, RPS6KB1, NUF2, CCNA1, PABPC1L2A, ENTPD3, TOB1, KAT2A, EPHX1, CTBP1, NUCLEOLIN, CSH1, CCL17, MAD2L1, GPR18, PLCG1, RPS6KA5, GLRX3, CCR3, ZSCAN18, KIF20B, CBX2, PRKDC, STAT1, CHAF1B, HOXB13, LCN1, NOX3, ISL2, LEF1, PRKAA1, NOC2L, HES7, SSTR5, ZFPM1, GNRHR, RPLP0, CDH24, HSD3B1, SKP1, SLC6A5, CALCOCO2, FUT2, SSX4, JUNB, HS3ST2, GNG3, COL5A3, NKX3-1, IGF2BP1, KIR2DL4, RBL2, PRMT7, SP1, HCRT, POU2F2, TICRR, TRAF2, F2R, ZWINT, OXER1, HOXD12, HLA-A, VCX3A, HSP90AA1, BMPR2, RAB3IP, CSNK1G1, CHGA, POLR3D, TNFRSF1A, MCM6, CALML5, NEIL3, RGS10, PRR13, CIAO1, TPH2, PPP4C, MAGEA4, MELK, LHX3, CCL15, KCNG1, GTF2H1, RBL1, RPA3, NPBWR2, RAB3A, OR5T2, SLC34A1, MAP3K11, CDCA7, HTR2C, ALOX15B, ANK3, KIF14, TPH1, BMPR1A, RAD51AP1, PLXNA3, KCNQ2, CBX1, APOA1, HTR1D, CDK4, MOS, RTN4R, CLDN14, PYY, BUB1, FTH1, UBE2I, GNGT1, COL4A2, UHMK1, ALDH9A1, SP2, DPPA4, ISG15, TMEM201, SUMO4, ATOH1, DPYSL4, JAKMIP1, IFIT1, LZTS2, KIF2B, DNMT3B, ATAD2, EFNA3, MCHR1, CNOT6, TBR1, RAB3B, RIOK1, ETV4, CNTN2, F12, ENOX1, HTR3E, TSSK1B, POU2AF1, OASL, HABP2, TTR, MED1, SNRPB, SUMO1, KNG1, KYNU, COL20A1, GALNT14, RACGAP1, CXCL13, MBNL3, TFRC, CANT1, DEPDC1, JUND, UGT1A4, CDC23, S100A8, PSMB2, SIN3A, MDFI, FLNA, FIBCD1, ST3GAL4, UGT2B4, CCL22, ATM, PCK2, PDX1, LFNG, SCT, CDSN, MAP2K2, CP, PHLDA2, NMRAL1, BLK, KRT39, HMGB1, ORC1, TSC22D3, CAMKK2, TUBB3, CTTN, EEF1A2, NUAK1, TNFRSF9, RGS4, PIK3CA, LIG3, CACNA1B, GATA5, HTR1E, PSMD3, CXCL8, FXR2, STX1A, PAK6, FGFR4, EXOC8, BORA, OAS2, SLC17A2, TGFB2, CCL7, TRH, GP5, HSD17B12, FOXP4, BLM, RAC3, ORM1, RAB17, GABRA5, EPOR, PTP4A3, PLCG2, CAPN2, MARK2, P2RY6, BPGM, IL21, ZBTB16, TAS1R3, LDHC, SKA3, TOP2B, AANAT, GLB1, STIP1, UGT1A8, CAMP, CCR7, E2F7, AMBP, MCM10, CCL25, CRYBA2, KIF18A, JUN, NMI, MC2R, CDCA2, SHMT2, CSNK2A1, CHEK2, IL3, HTR1A, PHACTR3, TIMP1, VHL, ITPKA, GRB14, GADD45G, EPHB3, JAK2, CDC45, PRC1, VIM, STK40, PIK3CD, AKT3, MCHR2, MT-CO1, SRPK1, NUDT3, SMAD7, PPM1B, CCNE2, LRRC26, TBP, QPRT, MX1, PRKAA2, CENPQ, IRF7, HSPA5, TBX20, IFNA16, SLC26A9, KIF2C, RELT, MAP3K7, NSUN2, CXCL9, NGB, CDH1, PRAME, CTSD, TFAP2A, CXCR3, ZBBX, CDK5R2, CDC25A, MMP13, TGFBR2, CENPM, OR5I1, ALOX15, NUDT8, MRPL4, PRDX1, UBE2C, CAMK2B, LTA, CREBBP, SOX2, CHRM2, GDF9, ULK3, ITGAV, CD2, HDAC5, UBA52, SYNCRIP, VAV1, SLC11A2, SMAD3, F2RL3, CBX3, AKAP14, MMP3, HDAC2, IL2RA, CCDC85B, EDN2, KIF23, GNA15, TYR, COL11A2, CRIP2, CCNA2, RFC4, TGFB3, GRK1, HLA-DRB1, HSPA4, PRMT8, LTBP1, CD14, BGN, SNRNP40, NXPH1, STUB1, PAFAH1B3, ITGAM, ZBTB25, GOT1, DDOST, NR1H4, DTL, DKK1, RPS6KA2, NUP160, REST, UGT1A7, OLIG3, EXO1, KPNB1, IKBKG, IL23R, MAP2K7, S100A11, AGRP, MBL2, GNB4, NR2C2, AFMID, KIR3DL1, PSMD11, SOSTDC1, GINS2, FGR, PSMA4, PKNOX1, APOBEC1, NRBP2, PIK3R3, NDE1, STK16, PAK1, FGF21, DLGAP5, IDO1, HMOX2, PSMA3, LATS1, LINGO1, CYP2C9, GNG12, IFIH1, PLK2, PIAS2, FOXA2, PLA2G3, KCNH2, MUC19, AURKA, PRKCH, BRCA1, PCOLCE, CA9, TRPA1, SSX2, GABRA1, HSD3B2, RXRG, CD40LG, CALM3, MAP3K13, KRT2, COL3A1, IFITM1, FASTK, INA, SUN5, GCM1, UHRF1, APOH, TACC3, SMAD9, LASP1, POU1F1, MOAP1, ANKS1A, KPNA2, NKX2-2, YWHAB, LIN9, KIF11, COPA, GAD1, RAD21, KIFC1, GPX1, PRSS1, ANAPC11, INCENP, CEL, FGF5, OR8A1, GSTM4, OR6T1, POMC, NR2E1, DYNLL1, IRS4, GZMB, PICK1, PMCH, CSH2, SKA1, GMNN, TNR, ELSPBP1, ACTL6B, VAMP3, OPRM1, HSFY1, FOXA3, TNF, SUPT6H, RAN, UBASH3B, USP18, CAMKK1, PNOC, NME2, CUL1, TAC3, TNNI3K, TFPT, LRP1, XCL2, NEK3, CCKBR, CD79A, EDNRA, ALDH1B1, NFKBIA, PAX2, ZNF250, CDK5, COMT, GNAS, MAGEA1, PAK4, NFE2, UGT2A3, BCLAF1, PDGFRA, CKS2, CENPN, SDS, XCR1, HES6, OR52E4, MCM5, CDC6, MMP2, VTA1, PGK2, CDK9, CRCT1, PKN1, PAX5, DUSP21, PSTPIP1, GRIN2D, MCF2, RIPK3, ACOX1, MCM4, NMU, HRH3, UQCRB, DTYMK, LNX1, IMMT, CREB1, OTP, YWHAH, BTK, NUP107, GNAI3, PTPN12, CD27, E2F4, PRDM1, TRIM28, GCG, EPS8L3, UGT2B15, ME1, PDGFRL, GHRH, PDK2, POLR2A, CALM1, BMP4, GNG13, COL5A1, CD44, CDK3, SETDB1, FABP6, SP7, ADAMTS4, DCD, CSHL1, INSR, RCOR3, SELPLG, SMC2, NCAPG, PSMB3, BARD1, CEACAM5, CKAP5, HSD17B6, DKK2, TEX11, KCNJ6, YWHAZ, OPRD1, CHRNA5, SHC3, CHRNA4, NR0B2, COL27A1, GOT2, OR56A1, NME1, VCAM1, TYMP, OR4C11, CASP10, RPS6KA6, CCR8, MAX, CPE, GPX7, CCR5, SLBP, VTN, RHO, XRCC4, NRXN1, ATRIP, ZNF274, TESK2, PDLIM5, CCR6, SEMG1, UTS2, LIG1, KIF4A, CITED2, PIK3R2, RELA, XRCC5, CPNE6, UGT1A10, REG3A, GSK3A, SALL4, CDK5R1, SREBF1, MESP2, ERBB2, SLC18A3, PTPRC, CARD11, RB1, CTSE, PRKCI, PLAUR, SERPINE1, FANCL, OIP5, ROBO1, IL12RB1, CCNE1, CCNO, ZNF263, RHOXF2, WNK1, RFC3, CCL1, TTF2, GPS2, ITGA2B, TCL1B, GABRG2, UBB, AQP1, ITGA3, ARAF, AKT1, ITK, TCF4, DGKE, PCNA, ANLN, EIF4G2, RARA, RNF2, THUMPD1, HOPX, KCNMA1, LAS1L, HDAC1, HOXB7, EWSR1, RPS6KA4, INS-IGF2, PTTG1, SLC6A3, BMP7, FGF18, TAT, PDCD1, HLCS, RPL19, CASP14, OR4C5, CXCR4, S100A7, PRSS2, DMC1, PRMT6, DRD3, UGT2B17, HSF1, STAT6, RHOH, CASP7, PLAU, GSTA5, MC5R, LMNB1, TXN, PPP2R1A, MAGEA6, DAPK1, STK4, GABRB3, DLG4, SET, NKX2-5, QRFP, TRIB3, INSM1, IL12B, FBL, COMP, GALR3, ITGAL, GRM4, KISS1, HTR5A, NR0B1, CYP3A4, NUSAP1, KIF20A, TCF12, LHX2, LBP, PRKCQ, IRF9, COL4A4, CCNF, COL6A2, MKI67, NME3, XBP1, UBC, LPA, PTH, ATN1, ZBTB12, FPR1, CTNNA1, SLC25A6, PSMC4, HOXC12, SPC24, MIF, ENTPD8, BRCA2, EEF1G, FRK, PSMA6, RNASEH2A, HJURP, UGT2A1, FATE1, ELF3, UBE2T, CCR4, PTPN6, PDGFRB, REN, FPR3, RGS14, HEMK1, FAM76B, PRKACB, MSH2, IFIT3, PRP4K, TNFRSF18, CTSB, DPYSL5, LYN, IRF4, HLA-G, MYC, GRM5, GNGT2, PIK3R5, ACTB, PLG, GOLGA5, RND1, HNF4A, RAE1, SLC32A1, CENPP, ESRRG, NIFK, MAGEA9, FEN1, MAFK, TIMELESS, RANBP9, RIBC2, CHGB, KRTAP4-12, OR2B6, PPP1R1B, LCT, GSS, HOXB9, GJA3, SCG3, GTF2F1, ALB, KIR3DL3, RRM2, HOXB6, TAS2R13, ARHGAP11A, TGFBI, MYT1, CDK1, CDC20, MAP2K6, LRP8, RAD51, MYLK2, MAP2K3, HDAC9, GINS4, LCK, KREMEN2, HTT, CDH10, S100P, CD5, TTK, IBSP, CTCF, GRK6, CCL11, CETN2, IVL, PITX1
